Source: Rummagene, which extracts columns of genes from supplementary tables. Genes are given as human symbols even where the study used another organism, and not in the table's order.

Genes (9): FAU, HTR1E, PSMD1, RPS16, RPS20, RPS24, RPS25, RPS26, RPS28
Column: srep34732.nxml--SRNase
Caption: The results of the Wilcoxon rank-sum test (**Table 1**)  The predicted binding energies for the interacted SLF/SFBs and SRNasesS1S2S3S4S7S8S9S10S16S20S24S25S26S28S30S31

Paper: PMC5056379
